Source: Rummagene, which extracts columns of genes from supplementary tables. Genes are given as human symbols even where the study used another organism, and not in the table's order.

Genes (10): ZMYND11, OSR1, PTK2, KAT6B, ZNF207, NCKAP1L, NKX3-2, TWIST1, PRDM2, SRC
Column: main.nxml--Protein
Caption: and complex trait SNPs offering potential insights into the molecular mechanisms underlying these phenotypes (**Table 2**)  Selected Overlap between pQTLs and GWAS SNPsPRDM2ZNF207ZMYND11FAKOSR1TWIST1SRCNCKAP1LNKX3-2MYST4

Genes (91): LIMA1, BLZF1, ELF4, ZNF286A, ALX4, RCOR1, GZF1, RRN3, CORO1A, HMX1, MTA2, ZNF683, MAZ, ZMYM6, ZNF207, POU2AF1, HOXA2, MSL3, PLRG1, EP300, PTK2, ZNF778, ZNF579, CHD1L, PRDM2, USE1, TBX10, KAT6B, TBX19, CDK2, TRIM34, ZNF77, CBLL2, TAF15, REL, PRMT3, MPND, PSIP1, FOXJ1, TFAP2B, OSR1, NKX3-2, IRF5, IKZF5, ZSCAN2, ENO1, ZNF7, HIVEP1, PAX6, PCGF3, MRPS15, ZNF569, COPS5, HOXD1, NACC2, RIOX1, ZNF267, CIAO1, TANK, EYA1, TLX2, SCRT1, AATF, CDX1, CTNNB1, TCF21, TWIST1, ZNF174, FOXO4, HIPK2, GTF2A1, ZNF529, ZNF497, HOXB7, ZSCAN25, IRX1, LSR, NFIC, TFB1M, HTT, KLHL12, ZNF415, ABCC5, MYB, GTF2F2, NFIX, ZMYND11, FOXF2, ELF2, KDM2A, ZNF200
Column: mmc12.xlsx-GWAS-pQTL_overlap-Protein
Caption: p < 10−8, 197 overlapped with at least one pQTL at p < 10−4 (**Table S12**)  Table S12. GWAS pQTL Overlap

Genes (119): ZNF579, ZMYND11, ATF5, PTK2, RIOX1, EYA1, ZNF266, RAF1, PLCG2, ZNF785, ELF2, TANK, NFIX, ZNF77, TAF15, USE1, EIF4EBP1, LSR, GAB1, HOXA2, CDX1, FOXO4, ZNF845, KLHL12, TFAP2B, SRC, ZNF569, TWIST1, FOXO3, TRIM13, IRX1, FOXF2, ZNF683, ZNF286A, PCGF3, HOXB7, ZNF174, OSR1, MAZ, ABCC5, ZNF7, POU2AF1, PRDM2, HOXD1, FOXJ1, SP100, GTF2A1, CHD1L, ZNF207, IRF5, SCRT1, PRMT3, KDM2A, COPS5, CIAO1, PSIP1, TCF21, KAT6B, AATF, MPND, PRKCB, ZSCAN25, MED12, ZNF497, GTF2A2, EMX2, TBX10, NKX3-2, ZSCAN2, MSL3, CORO1A, ELF4, GZF1, HMX1, MET, ZNF200, MTA2, ENO1, ZNF267, TBX19, ZNF529, STAT3, JUNB, NACC2, ZMYM6, GSK3A, MYB, CTNNB1, RHOC, HOXD10, TFB1M, MTOR, ACTB, PLRG1, BNC2, CBLL2, RRN3, HIPK2, RB1, REL, IKZF5, RPS6, ZNF778, MRPS15, TLX2, NCKAP1L, CDK2, RCOR1, ZNF415, PAX6, ALX4, EP300, HTT, NFIC, HIVEP1, LIMA1, GTF2F2, BLZF1, TRIM34
Column: mmc12.xlsx-GWAS-pQTL_overlap-Gene
Caption: p < 10−8, 197 overlapped with at least one pQTL at p < 10−4 (**Table S12**)  Table S12. GWAS pQTL Overlap

Genes (114): PSIP1, GTF2A2, TCF21, EYA1, HOXA2, PRDM2, ALX4, TFAP2B, LSR, GTF2F2, ENO1, COPS5, ZNF286A, RCOR1, TLX2, BLZF1, TFB1M, ZNF77, ZNF529, ZNF267, KDM2A, GAB1, ABCC5, ELF2, CDK2, MYB, BNC2, RAF1, PTK2, RPS6, CORO1A, IRX1, HMX1, REL, MTA2, FOXF2, RIOX1, CDX1, NFIX, PCGF3, ZNF579, TBX10, FOXO4, GTF2A1, RB1, POU2AF1, JUNB, HOXD1, CTNNB1, ACTB, GZF1, HTT, ZNF266, PRMT3, TRIM13, PLCG2, NACC2, MET, KAT6B, NCKAP1L, HOXD10, MED12, IKZF5, ZNF174, SP100, CHD1L, KLHL12, MPND, EP300, HIPK2, MSL3, GSK3A, FOXJ1, RHOC, EMX2, NFIC, ZNF7, MTOR, CIAO1, MAZ, ZNF683, FOXO3, ZSCAN2, ELF4, ZNF200, PLRG1, ZSCAN25, TANK, ZNF845, ZMYM6, SRC, NKX3-2, IRF5, ZNF785, TWIST1, STAT3, ZNF778, MRPS15, CBLL2, EIF4EBP1, ATF1, TBX19, ZNF569, LIMA1, ZNF207, OSR1, HIVEP1, ZMYND11, RRN3, PAX6, ZNF497, ZNF415, USE1, PRKCB
Column: mmc12.xlsx-GWAS-pQTL_overlap-Ensembl_ID
Caption: p < 10−8, 197 overlapped with at least one pQTL at p < 10−4 (**Table S12**)  Table S12. GWAS pQTL Overlap

Genes (1927): ZNF185, CBX4, TAF4B, PAX6, TCF15, FGFR1, CDKN1A, OTUD7B, HOXC6, ZNF589, CDX4, SOX14, GTF2F1, SART3, RAF1, CHEK2, CHD1, SMAD5, HNF1A, PIK3R3, FOXD2, NFATC4, ZNF534, RARA, GLIS1, GSK3A, ZNF821, RXRG, AATF, JMJD4, ZNF620, SIM2, HOXD9, NR4A3, HOXD4, ZNF768, BRD2, KLF1, TRIM4, PGBD1, ADNP, TIAL1, ZNF341, ZNF300, OLIG2, OR13C9, ZNF615, ZFP36L1, NFKBIB, TOX2, SNW1, COLQ, MYCN, ZNF2, ZNF445, NCOR2, ZNF254, SOX7, ATRX, MAFG, TP53, EZH2, CBL, ZNF619, BRD4, SIAH1, SOX12, C19orf25, NFYB, ZNF253, ZSCAN18, MTA3, SYNE2, ZNF146, RNF114, BCL11A, CITED2, ESX1, ZNF510, KIN, ATOH7, KLF17, KAT2A, RNF13, TGIF2LX, TIMELESS, ZNF420, NCF4, GATAD1, RIN3, ZNF304, PCBD1, GTF3C3, EPC1, SMAD1, BACH1, TRIM25, FIZ1, NCOR1, ZNF296, GSX2, HOXC10, BBX, ZNF143, ZYX, ZNF665, DUSP12, ZNF775, ZSCAN9, RBPJL, TCF3, FAM91A1, NFIX, ZMYND11, CREB3L2, DLX4, TCF19, TCF20, ERG, SOX2, ZNF540, TRIM5, ERCC6, ZNF692, ZNF595, ZBTB35, UNCX, KDM5D, RBM10, GTF3A, TRIM41, BRD1, ATF3, EP300, HES7, ELK3, ZNF37A, ZNF514, GAS7, ILF2, CUX2, TRIM34, NUP98, RHOXF2, TMEM260, UBP1, ZNF234, ASCL1, RRN3, RCOR3, ZNF281, KLHL5, TRIM39, RBPJ, DMBX1, GSC2, FOXP2, ATF5, HIVEP1, RBM5, ZNF706, TSG101, DEK, TEAD1, ENO1, ZNF230, ATF4, PHYKPL, ZNF74, NR2C1, MAX, PBX2, TAF9, SETD1B, ZNF667, ARIH2, KLHL14, GTF3C1, ZBTB33, TEAD4, CHD6, GTF2I, MED6, RNF8, PAXBP1, PRRX1, STAT6, ZBTB6, MLLT6, TAF1B, NUFIP1, SMARCAD1, EYA2, HOXA2, DLX6, ZNF485, RPS6, ARID3A, CRX, ZSCAN29, ZAP70, PRDM15, ZNF516, PHF21A, HMGB4, ZNF18, TUT4, WDR45B, FOXO3, TAF13, AKAP8, SETD2, ZNF285, ZNF579, CTNNB1, ZNF555, TAF15, DLX3, SSRP1, FOXQ1, PER1, NCOA3, NAB1, TRMT5, ADNP2, ZNF687, E2F7, SCAND1, ZNF672, TBC1D2B, RELB, HDAC8, DRGX, HOXB1, MED1, CBX3, PAX7, KLHL26, TRIM26, ZNF415, TCF4, AFF2, TFDP2, DLX5, MNT, MYC, KLF4, ZUP1, TAF11, CEBPB, HMGN1, STAT3, SAP30, PMF1, FHL1, MID1, MAP2K4, ZNF302, TRIM47, ZNF280D, RCVRN, TRIP11, MED27, SATB1, BRD9, EBF2, GTF3C4, KLF15, SMAD3, ZNF646, SOX15, SREBF1, DCP1A, NACC2, GTF3C2, MLLT3, NEUROD6, ZSCAN32, RHOXF1, NR5A1, ZNF544, ZHX2, ZBTB10, RARG, ASH1L, LMO1, PXN, MPRIP, BRF1, CEBPE, AIP, GFI1B, NR1I3, ZBTB7A, NAB2, IER2, NFE2L2, ZNF92, ZFPL1, TCF7L1, MESP1, ZNF541, ZNF239, TMEM175, SOX6, ABT1, DHRSX, RYBP, JADE3, POGZ, HMGB1, ABCC5, NR6A1, BTBD6, CBX8, SHOX2, DMRTA1, SNAPC3, HNF4A, NR2E3, USF1, NR5A2, SMARCC1, GREB1, DTX1, NOBOX, SOX3, ZBTB48, KDM5B, PRDM13, ZNF333, SOX18, ZNF200, ZNF532, REXO4, TAF5, TRIM9, ZNF492, ZNF354A, ELF2, PHTF1, ZNF212, SMAD4, ZBTB40, POU2F3, KLF14, COPS5, ZNF322, TSC22D1, AIRE, SPIC, SCML4, DYNC2I1, ZNF605, ERCC3, ZBTB22, MED17, TFAP2B, CREB5, AFF1, ZNF84, E4F1, TRIM27, ZNF292, ETS1, FOSL1, ZNF575, SMARCE1, TMEM121B, SUPT16H, L3MBTL2, GLIS3, ZNF100, RASSF7, GAB1, CBLL1, MORF4L2, CCND3, ANKZF1, AVIL, ZNF160, VEZF1, SERPINB5, PRDM16, HOXA13, ZNF41, BRCA1, PRKAA1, ERCC2, TRMT1L, CREB3L1, HOXC11, EGLN2, ATF2, ZNF25, MLLT1, INSR, GMEB2, ZNF213, PLAG1, KDM4A, ETS2, PRKCD, KDM3B, ZMIZ1, ZNF71, ZNF609, ZNF614, MIS18BP1, ZFAT, HIC1, ZNF226, RUNX2, HIF3A, ZNF511, SP110, NKX2-8, SIM1, TRIM24, SUPT5H, ZBTB11, ZNF8, CDK2, LZTS1, RBBP9, SALL2, PHF20, ZNF91, JUNB, PHF2, RXRA, ZNF251, DPF3, HMGB3, TCF21, CUX1, SUPT6H, RFX5, ANKRD30A, SALL3, SMARCD2, RCOR1, JADE1, ZNF696, HMGA1, ZNF688, OVOL1, NR2F2, NKX3-1, ZNF592, ZNF70, ZFP36, EGFR, MSL3, PAX8, MXD1, KLHL1, BRPF1, BAZ2A, ZNF35, MEF2B, BAZ1B, HMGN5, PSMC5, ZNF621, AKT3, CNOT8, RXRB, MED15, RARB, TAF5L, PITX2, ATG4B, KNL1, GRHL3, SIX4, KLF6, PMS1, SOX17, ZNF630, OTP, ZNF473, ZNF607, HOXA6, TADA3, SMARCB1, ZNF764, ZNF197, LAS1L, RERE, ELF3, MANSC1, ZNF48, ZNF644, IVNS1ABP, BTBD1, ZNF280B, CDR2L, FOXK2, CAND1, CAPN15, ZNF469, HES6, STAT5B, HNF4G, PRDM6, TFCP2, TBR1, ZNHIT6, JADE2, CBLL2, ZFPM1, NPAS2, ABL1, NFRKB, TOP2B, BACH2, TFCP2L1, UHRF1, RICTOR, ZNF202, IGHMBP2, NR1H2, VDR, ZFHX3, HLTF, C22orf31, POU3F1, SP4, TRIM29, TAF6L, ZNF133, ZNF791, TRIM50, ZNF10, PSTPIP2, SYK, SMARCC2, RBAK, MKX, MAPK14, HCLS1, ZNF467, ZNF358, MEIS1, ZFP36L2, CDKN2B, CBX1, OLIG3, HIPK2, NFKBIE, FOS, TSC22D3, TSC22D2, OSR1, ZNF277, ZNF503, ETV1, L3MBTL1, TULP2, ZNF649, MAPK8, ISL2, GATA5, HR, PRDM4, ZDHHC19, PATZ1, KRABD3, ELK4, DUX4, BRD8, ZNF112, TAF1A, NSD2, AR, SMARCD3, EWSR1, GLI3, HINFP, ZNF12, TBX2, ZNF30, IRF2, SNAI2, MED16, GTF2IRD1, KNTC1, NR2E1, ZNF394, POU6F1, SF1, ZNF777, FOXB1, HEY2, PRKCQ, ZBTB18, ID2, ZNF414, METTL3, ZNF671, KLHL13, ZNF141, RHOB, TFB1M, HAND2, GTF2E2, HOXC8, NHLH1, ZFP91, DLX2, AKAP17A, KAT6B, MYB, MYNN, PLRG1, BARHL2, GBX2, IKZF5, TRIM68, TCFL5, TGFB1I1, LSR, ZNF433, E2F5, TUB, VAV3, ZIC5, FOXN1, EN1, NEUROG3, TRIM21, NEUROD2, HSF4, HOXB5, VSX1, EZH1, BUD31, ZSCAN4, RNF2, CDX2, PRDM11, RNF115, ZNF426, ATOH8, CBFA2T2, IRX4, ZNF19, ALX4, APEX1, MEOX1, ZNF500, PRKCZ, SIX6, ZSCAN10, ERBB4, KLHL25, E2F3, ACTB, TCEAL9, TRIM15, RLIM, NR2C2, MTF2, GTF2E1, HOXB7, ZNF627, ZNF44, ZFR, HELZ2, E2F1, ZPR1, ZNF683, HOXB6, TRIM16, GATA3, RNF113A, SELENON, FOXO4, GTF2A2, ZNF570, VAX1, TRERF1, FOXC1, TUT1, TRIM14, RUFY3, ASCL2, ZNF596, NFIB, ZC3H7A, TRIM22, SSX1, ZNF32, STAT5A, SGK1, GRHL2, TULP4, ELL2, PROP1, MTA2, ZNF80, COL3A1, DEAF1, LHX2, OR13C5, MED7, CRIP2, SPDEF, SOX11, TP53BP2, KAT7, ZNF248, HCFC2, MAPKAPK2, DZIP1L, ZFHX2, EEF2K, SPEN, ZNF140, KLHL12, FOXG1, CREB3L4, SOX9, NR0B2, ESR2, TFAP2C, ZNF114, TBX20, CNOT2, ZNF831, CEBPZ, ZNF208, E2F8, ZNF471, ELK1, KIAA0040, TARDBP, ZNF804B, RPS6KB1, PPARA, AEBP1, ZNF606, PRMT3, ARNT2, BRD7, ZNF639, BTBD2, MYOG, SMARCA5, PAX3, ZNF655, ZNF823, TAF12, MNAT1, MYT1L, JAK1, MAZ, MAMLD1, PAX9, TAF1, TBX5, TFE3, ZBTB44, ZNF493, LBX1, RTRAF, THRB, ZNF560, ZNF7, SNAPC5, BLZF1, ZNF224, CORO1A, MYCBP, ZNF512B, PIN1, NCOA6, RIPK3, KAT2B, ZMYM6, TFAP2E, NOTCH4, ZNF556, RLF, CDR2, KDM2B, HSF2, TBX4, TBX19, TP73, ZNF711, TFB2M, XBP1, NCOA2, ZNF610, MKNK1, RUNX1T1, ZNF454, ZNF432, SORBS2, NOTCH3, RBL2, PML, FOXP3, FOXN3, CSRP2, MYBBP1A, LDB1, RBBP5, ZBTB4, MNDA, EYA4, ZNF613, RUNX1, PDLIM5, ZNF419, TRIM35, CREBZF, FOXN2, VGLL1, ZNF350, ZNF584, ZNF223, UBXN4, IRS2, SRF, ZNF567, ZNF215, PSIP1, PLD1, KRABD4, NR3C2, SIX3, APOL6, SOX4, ZMYND8, TEAD2, NFYA, RIOX2, GTF2A1L, DMTF1, UBR4, STAT2, KLHL4, NKX6-3, TRIP13, IRS1, CNBP, SOX10, KBTBD7, RFX3, ZBTB26, ZNF286A, BRD3, ZBTB21, PRDM8, TTF2, PSMC2, SCAND3, BANP, ZNF444, TOX4, BHLHE40, TAL2, PIAS2, DMRTC2, ZNF580, NR1D1, TCF7L2, SUB1, EIF4B, BRAF, SMARCAL1, LHX6, HIF1A, ZNF287, MYT1, HOMEZ, ZNF440, ZNF335, MSX1, ZFPM2, POU4F1, ZBTB3, NR0B1, ETV7, LMO2, NEUROG2, NOCT, EMX2, RFXAP, ZFX, BATF2, CSRP3, ZNF57, EVX2, POU3F2, TTLL4, SAFB, TRIP10, ZNF707, BCL11B, ZFP3, ZFP28, YBX2, CDX1, POU2AF1, FOXL1, NRF1, FHL2, CERS4, HTT, PRRX2, SCRT1, TRIM8, TRIM40, TRIM10, IRF4, CCT4, TCF7, FOXP4, ZNF682, KCMF1, KLF3, ZRANB2, FOXJ1, HIVEP3, TRIM13, ZNF785, TAF3, ZBTB7B, RELA, PRR7, SMC1A, HPCAL1, KLF12, ZFYVE26, DMRT3, KDM6A, SMARCA4, ANP32A, HMG20B, KEAP1, ID3, ATF7, ZNF93, LYL1, CREG1, FOXM1, ZNF407, RBL1, ZNF138, ZNF670, KLF8, ZNF77, WIZ, INSM2, ZNF430, KLF16, ONECUT2, ZNF416, ZFP42, TP63, SPHK2, SUPT20H, METTL16, TFEC, UHRF2, ZIC3, RNF144A, GMEB1, PHOX2B, NR1H4, ZHX1, TFAM, TAF1C, ZNF569, KMT5B, KDM2A, CHD2, XPO5, PLAGL1, SMARCA2, ZNF317, BMAL2, CRK, HOXA3, DMRTA2, TGIF2, NFAT5, HOXB9, DMAP1, TSHZ1, UTF1, HOXD10, TAF7, BARX1, MBD2, DPF1, VAX2, GSX1, HOXA9, ZNF225, ZNF75D, SAP18, MEF2A, VENTX, ZNF326, MXD4, ESR1, FERD3L, KCNIP4, FOXF2, ZNF124, THRA, ATOH1, SSX4, ERBB3, ZNF23, E2F6, HMX3, FOXD4, ZBTB12, RREB1, TRIM3, DPF2, TCEA1, SNAPC2, NFKB2, EIF4EBP2, HOXC5, ZNF750, PPARD, ZFP82, MED21, NANOG, EGLN1, SAP30BP, FOXC2, HMGA2, ZNF331, ZNF329, USE1, ZNF585A, ELF1, HIRA, EGR4, ZNF165, ESRRA, TGIF2LY, CFAP20, TWIST1, RNF24, TADA2A, TRIM56, GATA2, SSX5, ZNF81, ZNF786, EP400, PTK2B, HHEX, PEG3, TFAP2A, MET, ZNF548, ZNF713, CALR, PHF11, DMRT2, NKX3-2, RORA, ZNF449, KLHL41, ID4, KLHL3, ALX3, E2F4, POU3F3, NCOA4, SETBP1, ONECUT1, CREB3, ZKSCAN5, CCND1, ZNF257, EBF4, ZC3H7B, JAK2, TEAD3, ZNF334, ETV3, LHX8, PREB, YAF2, ELOA2, ZNF274, EYA3, MYRF, HPS3, TBX10, HIVEP2, GCM1, MTOR, SHC1, BTG2, DIDO1, FGD1, MXI1, SCAPER, TAF10, PAX1, KLF9, ZBTB14, TCERG1, ZNF232, SP2, ATF1, ZNRF1, NFE2L3, MINK1, TFAP4, YEATS4, CREB1, SATB2, IKZF2, KLF2, FSBP, SNAPC1, CHD4, HOXA7, SNAI1, RIMS3, RPS6KA1, MNX1, PBRM1, PRDM1, RNF10, ZNF431, GSK3B, FBN1, MPND, ISX, LIN28A, HSF2BP, FOXF1, NFIL3, ARC, FOSB, BNC2, SLC2A4RG, CDK8, ETV4, CIAO1, ZNF155, ZNF169, PTF1A, ZNF597, HES4, ZNF45, KLF10, RAX, IRX1, SCML2, DBP, ZNF830, ZNF653, ZNF85, ZNF701, ZNF24, USP39, POU2F1, ZNF652, EYA1, UBTF, BATF, SMAD7, RNF113B, NFIA, COPS2, ZSCAN25, POU3F4, TRIM33, MEF2D, CASZ1, MITF, CIZ1, CDKN2A, ZBTB43, ZNF107, NR4A1, SMARCA1, ZKSCAN1, IKZF4, ATXN2, TRPS1, PPARG, PTPN1, SOX30, HMX1, ZNF3, VARS2, ZNF611, ETV5, ETV2, CBX6, DLX1, TCEA3, LHX9, TLX2, MTA1, CIC, BNC1, BCLAF1, ERGIC2, SEMA4A, HOXD12, LTN1, BTF3, CEBPD, STAT1, HES1, ZBTB25, ZAR1, ZEB1, SERTAD1, AKAP9, GLIS2, HOXB4, CRKL, OTX2, ZBTB38, ZNF106, SMAD2, TAF2, NFATC3, ZNF528, SMAD9, ZNF154, RFX2, ZSCAN22, MED24, RNF166, ZSCAN12, MLXIP, HOXD3, ZNF227, LMNA, PKNOX2, OLIG1, HOXB8, HSFY1, FOXA3, SIAH2, ZNF566, ZXDC, ZNF324, ZNF266, ZNF626, ZBTB7C, NR1D2, MAFF, ZNF83, LDB2, SIX5, ST18, SOX5, NFKBIL1, ARHGAP35, HOXD11, POU2F2, BTAF1, TBX3, HNF1B, RING1, CTCFL, APTX, ZNF189, ZNF462, HOXB3, ARID3B, PHF1, CTCF, HESX1, NRAS, ZFHX4, HSFX1, TOX, ZNF559, KDM4D, CERS5, KDM4C, ADPGK, ZSCAN16, WDHD1, DTX2, BAZ2B, FOXJ3, HMBOX1, ZNF17, YBX1, PRDM2, ZSCAN21, FOXO1, EMX1, NFE2L1, CEBPA, PQBP1, NFYC, ZKSCAN4, PAX4, TMF1, TWIST2, NR1I2, TBX6, CHST4, IRX6, SCML1, ZFP37, GTF2H1, NR2F6, E2F2, BRDT, ZNF195, ZNF496, ERBB2, AKT1, ZSCAN20, RAX2, POLR2I, ETV6, SPI1, MORF4L1, KLHL8, PSMC3IP, GLI4, PAWR, LIMA1, TBXT, ZBTB45, ZNF574, NR2F1, ZSCAN5A, ZNF497, ZNF395, ZNF174, TCF12, ELF4, TRIM31, MGA, ONECUT3, KCNIP2, ZNF157, TLX1, MBD1, EOMES, IRF3, NKX6-2, GATAD2B, ZNF483, LHX4, DUX1, OPTN, ARFGAP2, PCGF3, SUFU, ZNF256, ADAMTS17, FEV, BCL3, REPIN1, CREBBP, TSFM, TUBA1B, ZNF577, ZNF549, ZNF660, ZKSCAN8, POGK, ZNF134, MAPK8IP1, HOXA1, AIRIM, TPRX1, SRY, ZFY, NPAS1, ZFP69B, ZBTB49, NKX6-1, HSPBAP1, ZNF417, ZNF587, VPS72, TBX22, HEY1, ZNF641, TBX1, SUV39H1, CREM, GTF2H2, BPTF, MEOX2, SKP2, RBSN, SETDB1, EIF4EBP1, INSM1, PCSK6, BCL2, KLF13, PITX3, TAL1, BMAL1, FOXN4, ZNF625, YY1, ZNF282, TBX15, RNF141, CCNB3, IRF9, ZNF319, NACC1, POU4F3, MED14, NFKBIA, CNOT7, ZNF101, GFI1, SIX1, TRIM49, HOXA5, FOXI1, TSHZ3, MAFB, HDAC2, ZNF142, CIITA, SOX1, ARID1A, XIRP2, GATA1, PAX2, ZFP64, MEFV, VAV1, ZNF267, RNF14, NFE2, RAC1, MBD4, LRRFIP1, STAT4, MAFK, IKZF1, GAPDH, REST, TBX21, PER2, ZNF689, ZBTB8A, CERS2, CITED1, ZMYM4, ENTREP3, PTEN, TFEB, AMOT, ZNF280C, GCM2, MTF1, UTY, ZNF337, PIAS1, PIAS3, OVOL2, CNOT3, RBM6, RHOC, BAD, ZNF264, EPHB1, MRPS15, EBF1, ZIC1, BLOC1S1, SOX8, ZNFX1, TRIM65, PDGFRB, PRKD1, COL5A2, MYF6, TBX18, RCAN1, PRDM10, FOXD3, HLF, ESRRB, TGIF1, ZNF513, TRIM17, CCNL1, ZNF382, ZFAND3, ZNF551, MZF1, GTF3C5, PIR, ZNF423, DR1, SND1, AP3B1, ZIC4, DUX5, ZNF398, ZNF148, ZNF233, NOTCH1, ZNF461, JUN, PTTG1, PLCG1, KAT5, PRKCA, TRIM6, TRIOBP, ESRRG, TOP2A, ZNF177, RGCC, LDOC1, ZNF529, LZTR1, BCL6B, CDKN1B, MECOM, JARID2, HSF5, ADAMTS19, ZNF526, PPP1R13L, PHOX2A, CLOCK, POU4F2, TBPL1, JUND, NKRF, HSBP1, RFX1, SUPT4H1, GABPB2, LHX3, TBC1D10B, ZNF800, NR1H3, HEXIM1, HMGB2, GTF2H3, ZNF583, AXL, RFX4, SMAD6, PPARGC1A, NF2, RORB, TONSL, KLHL28, AHRR, USP3, ZNF22, AURKA, HOXC9, ATMIN, IRF5, HIF1AN, ZNF214, GATA4, ZNF16, ZNF396, CDC42, REL, ZNF180, TRMT1, GATA6, LEF1, ZEB2, FOXH1, ATF6B, YBX3, ZSCAN1, THRAP3, MSX2, MID2, FOXL2, SIX2, PHF3, ID1, PER3, TANK, HOXD1, ZNF668, CBFA2T3, JAZF1, KLHL40, ZNF557, PURA, ZFP1, CXXC1, VSX2, POLE4, VAV2, ASPH, TCEAL1, MAML3, LMX1A, MEIS3, SP1, CCDC17, SREBF2, ZNF527, GTF2H4, CHD1L, NCOA1, FUBP1, TULP1, SCMH1, KMT2A, CPXCR1, RACGAP1, TRIM28, ARAF, AEBP2, MYBL1, SSBP4, KLHL6, TRIM62, NFIC, EVX1, SPIB, ZNF219, IRF1, PGR, PMFBP1, FEZF2, CAV1, BHLHE41, ZNF536, ZSCAN26, WT1, ZNF524, MLX, PTPN11, ZNF408, ZNF235, TCF25, MAGEA9, ZNF491, CNPY3, SETD4, TRAFD1, ZNF669, ZNF182, ZMYM3, CHD5, KMT2C, PTK2, NT5C, ZNF76, PIAS4, BATF3, JMJD1C, ZFP57, ZNF385A, RNF112, ZNF490, MXD3, ZNF875, NFATC1, ZNF132, TAMM41, ZNF384, HDAC4, SRC, OSR2, PRDM7, RNF135, MECP2, MEIS2, TNRC6A, BARX2, PDPK1, RFPL3, CREBL2, FLI1, ATXN7, ERF, ZNF397, ZNF564, MAFA, NRIP1, KDM4B, ZNF441, ASH2L, ZNF778, ZNF207, CDK5, ATF6, FGF2, ZKSCAN3, CNOT4, ILF3, NKX2-5, TSHZ2, ZNF135, ZNF236, PRRT2, ZNF175, IRX3, BRCA2, ZNF573, KLF11, GAB2, SP7, HLX, MED12, GTF2B, FMNL2, HMG20A, NPAS4, TAF6, GRHL1, FOXA2, ZBTB17, CHEK1, SALL4, ZNF629, MED26, TULP3, ZNF446, ZNF79, NR4A2, SLC18A1, NCS1, PAX5, FOXJ2, ZNF773, PRDM12, RORC, KDR, UBN1, EED, ERCC8, POU5F1, VAMP7, EN2, PITX1, EGR1, ASCL3, AFF3, GLI1, LRRC14, ZNF366, GTF2A1, PRDM9, MIER3, ATF7IP, LMX1B, POU1F1, KLHL36, ZNF410, ZNF677, GABPA, CREB3L3, IRX2, NKX2-2, ZNF488, BTBD3, CHD3, ZFAND5, NFKB1, EDF1, PRDM5, IRF6, ZC2HC1A, ZNF530, HOXB2, ARID1B, TAF4, RB1, REV3L, DACH1, SOX13, BCAR1, ZBTB20, NOTCH2, RPTOR, KAT6A, NEUROD4, FOXA1, ECPAS, ZNF521, ZNF268, ZNF117, ZNF770, EFNB1, AFF4, ZBTB2, OTX1, ECD, GZF1, ZNF678, ENAM, IRF8, ZNF703, SNAPC4, GLI2, KIT, NMI, ZFP62, NEUROD1, ZNF205, PLCG2, IRF7, ISL1, ZNF276, NKX2-3, PI4KA, ZNF598, LMO7, BMI1, BCL6, SSX2, ZSCAN2, AHR, MYF5, ZNF263, IGF1R, POU6F2, ZNF367, ZNF581, SP100, LARP1, ZXDA, HDX, DZIP1, ZNF217, HBP1, ARID4A, NT5C3A, ZNF318, ZBTB32, ZNF550, ATN1, ARNT, ELL, EGR3, TFDP1, TRIM69, SRCAP, SALL1, IKZF3, MAP2K1, HDAC1, HOXC12, KCNIP3, EPAS1, MIXL1, TRIM38, BHLHE22, CEBPG, FOXE3, LHX1, BAZ1A, NCKAP1L, FOSL2, AKT2, ZNF691, MYOD1, ZNF593, NKX2-1, AFDN, JDP2, RNF130, EGR2, RNF213, ARX, MLXIPL, GTF2F2, ZFAND6, ZNF568, NR3C1, TRIP4, HOXA10, TSC22D4, ZNF585B, NFX1, TRIM72, PLA2G4B, ENC1, DMRTB1, RCOR2, AKAP8L, HIC2, MYBL2, MYCL, RHOA, PDGFRA, ZNF558, MAF, ZNF547, PKNOX1, ZBTB16, PDX1, SMC3, ZNF554, FOXP1, RIOX1, ZBTB9, NFATC2, ZNF546, HCFC1, CHRAC1, TMEM259, PRDM14
Column: mmc2.xlsx-Antibodies-Gene_Name
Caption: for subsequent population-level quantification by MWAs. Antibodies that passed this screen are listed in **Table S2**  Table S2. Antibody Screen Results

Genes (16): IRF5, HIVEP1, GAB1, FOXN2, GAPDH, TAMM41, ZNF569, SOX13, MNX1, ZMYND11, ZMYM6, DIDO1, KARS1, SMC1A, MED16, ENO1
Column: mmc10.xlsx-Table_S10_-_replication_cohort-Protein
Caption: and tested for replication of pQTLs for all associations discovered at p < 10−4 (**Table S10**)  Table S10. pQTL Validation Cohort Protein Quantifications

Paper: PMC4129400 (part 1 of 2)
